Source: Rummagene, which extracts columns of genes from supplementary tables. Genes are given as human symbols even where the study used another organism, and not in the table's order.

Genes (10): ATP5PF F10 F11 F12 F2 F3 F5 F7 F8 F9
Column: main.nxml-Table_1-Batches

Paper: PMC11637072
